Source: Rummagene, which extracts columns of genes from supplementary tables. Genes are given as human symbols even where the study used another organism, and not in the table's order.

Genes (615): ABCF1, ABL1, ACTA2, ACTN1, ACVR1, ACVR2A, ACVRL1, AHNAK, AKT1, ALDH1A3, AMHR2, ANGPTL4, ANXA11, ANXA2, APAF1, APEX1, APP, AREG, ARF4, ARPC2, ATF3, ATF4, ATF6, ATG12, ATG16L1, ATG3, ATG5, ATG7, ATG9B, ATM, ATP6V1G2, ATR, ATRX, B2M, BACH1, BAG1, BAG2, BAG3, BAG4, BAG5, BAMBI, BAX, BCL2, BCL2L1, BCL2L11, BDNF, BECN1, BHLHE40, BIRC2, BIRC3, BLM, BMF, BMI1, BMP1, BMP2, BMP3, BMP4, BMP5, BMP7, BMPR1A, BMPR1B, BMPR2, BRCA1, BRCA2, BRD2, BRIP1, BTG1, CALM1, CALR, CAPNS1, CAPRIN1, CASP1, CASP2, CASP3, CASP6, CASP7, CASP8, CASP9, CCL11, CCL2, CCL20, CCL5, CCL7, CCL8, CCN1, CCN2, CCNA2, CCNB1, CCND1, CCND2, CCNE1, CCS, CCT2, CCT3, CCT4, CCT5, CCT6A, CCT6B, CCT7, CD40, CD40LG, CD44, CDC25A, CDC25C, CDC6, CDH1, CDK2, CDK4, CDK6, CDKN1A, CDKN1B, CDKN1C, CDKN2A, CDKN2B, CDKN2C, CDKN2D, CEACAM1, CEBPB, CFL1, CFLAR, CHEK1, CHEK2, CITED2, CLDN4, CLIC4, CLU, CNN2, COL1A1, COL1A2, COL3A1, COL4A1, COMMD4, COTL1, COX5A, CREB1, CREB3, CREBBP, CREG1, CRYAA, CRYAB, CSF2, CSRP1, CTNNB1, CTNND1, CTSB, CTSD, CTSH, CTSS, CTTN, CXCL1, CXCL2, CXCL3, CXCL5, CYBA, CYLD, DAXX, DCLRE1A, DCN, DDB2, DDIT3, DDIT4, DDX21, DEFB1, DENND4A, DERL1, DFFA, DLX2, DNAAF19, DNAJA1, DNAJA2, DNAJA3, DNAJA4, DNAJB1, DNAJB11, DNAJB12, DNAJB13, DNAJB14, DNAJB2, DNAJB5, DNAJB6, DNAJB7, DNAJB9, DNAJC1, DNAJC10, DNAJC11, DNAJC12, DNAJC13, DNAJC14, DNAJC15, DNAJC16, DNAJC17, DNAJC18, DNAJC19, DNAJC21, DNAJC3, DNAJC4, DNAJC5, DNAJC5B, DNAJC7, DNAJC8, DNAJC9, DNPEP, DPYSL4, DUSP1, DYNLL1, E2F1, E2F3, E2F4, EDEM2, EEF1A1, EGR1, EIF2AK2, EIF2S1, EIF5B, ELAVL1, ELK3, EMP1, ENG, EP300, EPCAM, EPHB2, ERCC1, ERCC2, EREG, ESR1, ETS1, ETS2, EXO1, F3, FAF2, FANCA, FANCC, FANCD2, FANCG, FAS, FASLG, FBLN5, FBXO6, FEN1, FGF7, FLNA, FLNB, FN1, FOS, FOXI1, FSTL3, FUBP1, FURIN, GAA, GADD45A, GADD45B, GADD45G, GALNT5, GDF15, GDF5, GLB1, GNAI2, GNAS, GPRC5A, GRB2, GSK3B, GSN, GTF2I, H2AX, HBEGF, HERPUD1, HES1, HEY1, HMOX1, HNRNPAB, HNRNPC, HRAS, HSF1, HSF2, HSF4, HSP90AA1, HSP90AB1, HSP90B1, HSPA1A, HSPA1B, HSPA1L, HSPA2, HSPA4, HSPA4L, HSPA5, HSPA8, HSPA9, HSPB1, HSPB2, HSPB6, HSPB7, HSPB8, HSPBAP1, HSPD1, HSPE1, HSPH1, HTT, HUS1, ICAM1, ID1, ID2, ID3, IER3, IFNG, IFRD1, IGF1, IGF1R, IGFBP3, IGFBP5, IGFBP7, IL11, IL15, IL18, IL1A, IL1B, IL6, IL7, ILK, ING1, INHA, INHBA, IRF3, IRF5, IRF7, IRGM, ITGA3, ITGAV, ITGB1, ITGB6, JKAMP, JPH3, JUN, JUNB, JUP, KCNIP1, KLF10, KLF2, KRAS, KRT18, KRT19, KRT7, KRT8, LAMB3, LAMC2, LEFTY1, LGALS3, LIG1, LITAF, LSM2, LSM6, LSR, LTBP1, LTBP2, LTBP4, LY6S, MAG, MANF, MAP1LC3A, MAP2K1, MAP2K3, MAP2K6, MAP3K7, MAPK14, MAPK8, MBD1, MBD4, MCL1, MCPH1, MDC1, MDM2, MECOM, MFN2, MGMT, MIF, MLH1, MLH3, MMP10, MMP11, MMP13, MMP14, MMP16, MMP2, MMP25, MORC3, MPG, MRE11, MSH2, MSH3, MSN, MYC, MYH9, MYL12A, MYL6, NBN, NFIB, NFKB1, NFKBIA, NME1, NODAL, NOG, NOL3, NOP58, NOTCH1, NOX4, NTHL1, NUPR1, OGG1, OPTN, PA2G4, PARP1, PARP2, PCBP1, PCNA, PDGFA, PDGFB, PDIA2, PDIA3, PDIA4, PDLIM7, PFDN1, PFDN2, PGRMC1, PIGF, PIK3C3, PIK3CA, PLAT, PLAU, PLS3, PLSCR1, PMEPA1, PMS2, POLE, POLH, POLI, PPARA, PPM1D, PPP1R15A, PPP2R2A, PRKCD, PRKDC, PSMA1, PSMA4, PSMA5, PSMA7, PSMB1, PSMB2, PSMB3, PSMB4, PSMB5, PSMB6, PSMC1, PSMC3, PSMD1, PSMD11, PSMD12, PSMD14, PSMD7, PTEN, PTGS2, PTHLH, PTK2, PTK2B, PTTG1, PVR, RAB18, RAB25, RAB6A, RAC1, RAD1, RAD17, RAD18, RAD21, RAD50, RAD51, RAD51B, RAD51C, RAD52, RAD9A, RALB, RAP1A, RARA, RASSF1, RB1, RBL1, RBL2, RBM3, RBPMS, REV1, RHOA, RHOB, RHOC, RNF8, RNH1, RPA1, RPS6KB1, RRAD, RSU1, RUNX1, S100A10, S100A6, S100A7A, S100A8, SAMHD1, SDC1, SERP1, SERP2, SERPINA10, SERPINB2, SERPIND1, SERPINE1, SERPINH1, SHH, SHISA5, SIL1, SIRT1, SKI, SLC25A4, SMAD1, SMAD2, SMAD3, SMAD4, SMAD5, SMAD6, SMAD7, SMC1A, SMC3, SMURF1, SNAI1, SNCA, SOD1, SOD2, SOX4, SP1, SPARC, SPATA2, SPHK1, SQSTM1, SREBF2, SRI, SRSF2, SRSF3, SRSF6, ST3GAL4, STAT1, SUMO1, SYCP2, TAX1BP3, TBX2, TBX3, TCP1, TERF1, TERF2, TERT, TGFB1, TGFB1I1, TGFB2, TGFB3, TGFBI, TGFBR1, TGFBR2, TGFBR3, TGFBRAP1, TGIF1, TGM2, THBS1, THPO, TIMP1, TIMP2, TIMP3, TMED2, TMTC4, TNF, TNFRSF10B, TNFRSF11B, TNFRSF12A, TNFRSF1A, TNFSF10, TOPBP1, TOR1A, TP53, TPM1, TPM2, TPM3, TPM4, TRAF1, TRAF2, TRAM1, TSC22D1, TUBA1A, TUBB2A, TWIST1, TXNIP, TXNL4B, TXNRD1, UBXN4, ULK1, UNG, VASP, VCL, VDAC2, VEGFA, VIM, WFS1, WRN, XIAP, XPA, XPC, XRCC1, XRCC2, XRCC3, XRCC6, YBX1, YWHAE, ZWINT, ZYX
Column: jci-133-165612-s128.xlsx-Fig_1D-Bleomycin
Caption: Supporting data values

Genes (612): ABCF1, ABL1, ACTA2, ACTN1, ACVR1, ACVR2A, ACVRL1, AHNAK, AKT1, ALDH1A3, AMHR2, ANGPTL4, ANXA11, ANXA2, APAF1, APEX1, APP, AREG, ARF4, ARPC2, ATF3, ATF4, ATF6, ATG12, ATG16L1, ATG3, ATG5, ATG7, ATG9B, ATM, ATP6V1G2, ATR, ATRX, B2M, BACH1, BAG1, BAG2, BAG3, BAG4, BAG5, BAMBI, BAX, BCL2, BCL2L1, BCL2L11, BDNF, BECN1, BHLHE40, BIRC2, BIRC3, BLM, BMF, BMP1, BMP2, BMP3, BMP4, BMP5, BMP7, BMPR1A, BMPR1B, BMPR2, BRCA1, BRCA2, BRD2, BRIP1, BTG1, CALM1, CALR, CAPNS1, CAPRIN1, CASP1, CASP2, CASP3, CASP6, CASP7, CASP8, CASP9, CCL11, CCL2, CCL20, CCL5, CCL7, CCL8, CCN1, CCN2, CCNA2, CCNB1, CCND1, CCND2, CCNE1, CCS, CCT2, CCT3, CCT4, CCT5, CCT6A, CCT6B, CCT7, CD40, CD40LG, CD44, CDC25A, CDC25C, CDC6, CDH1, CDK2, CDK4, CDK6, CDKN1A, CDKN1B, CDKN1C, CDKN2A, CDKN2B, CDKN2C, CDKN2D, CEACAM1, CEBPB, CFL1, CFLAR, CHEK1, CHEK2, CITED2, CLDN4, CLIC4, CLU, CNN2, COL1A1, COL1A2, COL3A1, COL4A1, COMMD4, COTL1, COX5A, CREB1, CREB3, CREBBP, CREG1, CRYAA, CRYAB, CSF2, CSRP1, CTNNB1, CTNND1, CTSB, CTSD, CTSH, CTSS, CTTN, CXCL1, CXCL2, CXCL3, CXCL5, CYBA, CYLD, DAXX, DCLRE1A, DCN, DDB2, DDIT3, DDIT4, DDX21, DEFB1, DENND4A, DERL1, DFFA, DLX2, DNAAF19, DNAJA1, DNAJA2, DNAJA3, DNAJA4, DNAJB1, DNAJB11, DNAJB12, DNAJB13, DNAJB14, DNAJB2, DNAJB5, DNAJB6, DNAJB7, DNAJB9, DNAJC1, DNAJC10, DNAJC11, DNAJC12, DNAJC13, DNAJC14, DNAJC15, DNAJC16, DNAJC17, DNAJC18, DNAJC19, DNAJC21, DNAJC3, DNAJC4, DNAJC5, DNAJC5B, DNAJC7, DNAJC8, DNAJC9, DNPEP, DPYSL4, DUSP1, DYNLL1, E2F1, E2F3, E2F4, EDEM2, EEF1A1, EGR1, EIF2AK2, EIF2S1, EIF5B, ELAVL1, ELK3, EMP1, ENG, EP300, EPCAM, EPHB2, ERCC1, ERCC2, EREG, ESR1, ETS1, ETS2, EXO1, F3, FAF2, FANCA, FANCC, FANCD2, FANCG, FAS, FBLN5, FBXO6, FEN1, FGF7, FLNA, FLNB, FN1, FOS, FOXI1, FSTL3, FUBP1, FURIN, GAA, GADD45A, GADD45B, GADD45G, GALNT5, GDF15, GDF5, GLB1, GNAI2, GNAS, GPRC5A, GRB2, GSC, GSK3B, GSN, GTF2I, H2AX, HBEGF, HERPUD1, HES1, HEY1, HMOX1, HNRNPAB, HNRNPC, HRAS, HSF1, HSF2, HSF4, HSP90AA1, HSP90AB1, HSP90B1, HSPA14, HSPA1A, HSPA1B, HSPA1L, HSPA2, HSPA4, HSPA4L, HSPA5, HSPA8, HSPA9, HSPB1, HSPB2, HSPB3, HSPB6, HSPB7, HSPB8, HSPBAP1, HSPD1, HSPE1, HSPH1, HTT, HUS1, ICAM1, ID1, ID2, ID3, IER3, IFNG, IFRD1, IGF1, IGF1R, IGFBP3, IGFBP5, IGFBP7, IL11, IL15, IL18, IL1A, IL1B, IL6, IL7, ILK, ING1, INHA, INHBA, IRF3, IRF5, IRF7, ITGA3, ITGAV, ITGB1, ITGB6, JKAMP, JPH3, JUN, JUNB, JUP, KCNIP1, KLF10, KLF2, KRAS, KRT18, KRT19, KRT7, KRT8, LAMB3, LAMC2, LEFTY1, LGALS3, LIG1, LITAF, LSM2, LSM6, LSR, LTBP1, LTBP2, LTBP4, MAG, MANF, MAP1LC3A, MAP2K1, MAP2K3, MAP2K6, MAP3K7, MAPK14, MAPK8, MBD1, MBD4, MCL1, MCPH1, MDC1, MDM2, MECOM, MFN2, MGMT, MLH1, MLH3, MMP1, MMP10, MMP11, MMP13, MMP14, MMP16, MMP2, MMP25, MORC3, MPG, MSH2, MSH3, MSN, MYC, MYH9, MYL12A, MYL6, MYOD1, NBN, NFIB, NFKB1, NFKBIA, NME1, NODAL, NOG, NOL3, NOP58, NOTCH1, NOX4, NTHL1, NUPR1, OGG1, OPTN, PA2G4, PARP1, PARP2, PCBP1, PCNA, PDGFA, PDGFB, PDIA2, PDIA3, PDIA4, PDLIM7, PFDN1, PFDN2, PGRMC1, PIGF, PIK3C3, PIK3CA, PLAT, PLAU, PLS3, PLSCR1, PMEPA1, PMS2, POLE, POLH, POLI, PPARA, PPM1D, PPP1R15A, PPP2R2A, PRKCD, PRKDC, PSMA1, PSMA4, PSMA5, PSMA7, PSMB1, PSMB2, PSMB3, PSMB4, PSMB5, PSMB6, PSMC1, PSMC3, PSMD1, PSMD11, PSMD12, PSMD14, PSMD7, PTEN, PTGS2, PTHLH, PTK2, PTK2B, PTTG1, PVR, RAB18, RAB25, RAB6A, RAC1, RAD1, RAD17, RAD18, RAD21, RAD51, RAD51B, RAD51C, RAD52, RAD9A, RALB, RAP1A, RARA, RASSF1, RB1, RBL1, RBL2, RBM3, RBPMS, REV1, RHOA, RHOB, RHOC, RNF8, RNH1, RPA1, RPS6KB1, RRAD, RSU1, RUNX1, S100A10, S100A6, S100A7A, S100A8, SAMHD1, SDC1, SERP1, SERP2, SERPINA10, SERPINB2, SERPIND1, SERPINE1, SERPINH1, SHH, SHISA5, SIL1, SIRT1, SKI, SLC25A4, SMAD1, SMAD2, SMAD3, SMAD4, SMAD5, SMAD6, SMAD7, SMC1A, SMC3, SMURF1, SNAI1, SNCA, SOD1, SOD2, SOX4, SP1, SPARC, SPATA2, SPHK1, SQSTM1, SREBF2, SRI, SRSF2, SRSF3, SRSF6, ST3GAL4, STAT1, SUMO1, SYCP2, TAX1BP3, TBX2, TBX3, TCP1, TERF1, TERF2, TERT, TGFB1, TGFB1I1, TGFB2, TGFB3, TGFBI, TGFBR1, TGFBR2, TGFBR3, TGFBRAP1, TGIF1, TGM2, THBS1, THPO, TIMP1, TIMP2, TIMP3, TMED2, TMTC4, TNF, TNFRSF10B, TNFRSF11B, TNFRSF12A, TNFRSF1A, TNFSF10, TOPBP1, TOR1A, TPM1, TPM2, TPM3, TPM4, TRAF1, TRAF2, TRAM1, TSC22D1, TUBA1A, TUBB2A, TWIST1, TXNIP, TXNL4B, TXNRD1, UBXN4, ULK1, UNG, VASP, VCL, VDAC2, VEGFA, VIM, WFS1, WRN, XIAP, XPA, XPC, XRCC1, XRCC2, XRCC3, XRCC6, YBX1, YWHAE, ZWINT, ZYX
Column: jci-133-165612-s128.xlsx-Fig_1D-IPF_Adams
Caption: Supporting data values

Genes (613): ABCF1, ABL1, ACTA2, ACTN1, ACVR1, ACVR2A, ACVRL1, AHNAK, AKT1, ALDH1A3, AMHR2, ANGPTL4, ANXA11, ANXA2, APAF1, APEX1, APP, AREG, ARF4, ARPC2, ATF3, ATF4, ATF6, ATG12, ATG16L1, ATG3, ATG5, ATG7, ATG9B, ATM, ATP6V1G2, ATR, ATRX, B2M, BACH1, BAG1, BAG2, BAG3, BAG4, BAG5, BAMBI, BAX, BCL2, BCL2L1, BCL2L11, BDNF, BECN1, BHLHE40, BIRC2, BIRC3, BLM, BMF, BMI1, BMP1, BMP2, BMP3, BMP4, BMP5, BMP7, BMPR1A, BMPR1B, BMPR2, BRCA1, BRCA2, BRD2, BRIP1, BTG1, CALM1, CALR, CAPNS1, CAPRIN1, CASP1, CASP2, CASP3, CASP6, CASP7, CASP8, CASP9, CCL11, CCL2, CCL20, CCL5, CCL7, CCL8, CCN1, CCN2, CCNA2, CCNB1, CCND1, CCND2, CCNE1, CCS, CCT2, CCT3, CCT4, CCT5, CCT6A, CCT6B, CCT7, CD40, CD40LG, CD44, CDC25A, CDC25C, CDC6, CDH1, CDK2, CDK4, CDK6, CDKN1A, CDKN1B, CDKN1C, CDKN2A, CDKN2B, CDKN2C, CDKN2D, CEACAM1, CEBPB, CFL1, CFLAR, CHEK1, CHEK2, CITED2, CLDN4, CLIC4, CLU, CNN2, COL1A1, COL1A2, COL3A1, COL4A1, COMMD4, COTL1, COX5A, CREB1, CREB3, CREBBP, CREG1, CRYAB, CSF2, CSRP1, CTNNB1, CTNND1, CTSB, CTSD, CTSH, CTSS, CTTN, CXCL1, CXCL2, CXCL3, CXCL5, CYBA, CYLD, DAXX, DCLRE1A, DCN, DDB2, DDIT3, DDIT4, DDX21, DEFB1, DENND4A, DERL1, DFFA, DLX2, DNAAF19, DNAJA1, DNAJA2, DNAJA3, DNAJA4, DNAJB1, DNAJB11, DNAJB12, DNAJB13, DNAJB14, DNAJB2, DNAJB5, DNAJB6, DNAJB7, DNAJB9, DNAJC1, DNAJC10, DNAJC11, DNAJC12, DNAJC13, DNAJC14, DNAJC15, DNAJC16, DNAJC17, DNAJC18, DNAJC19, DNAJC21, DNAJC3, DNAJC4, DNAJC5, DNAJC5B, DNAJC7, DNAJC8, DNAJC9, DNPEP, DPYSL4, DUSP1, DYNLL1, E2F1, E2F3, E2F4, EDEM2, EEF1A1, EGR1, EIF2AK2, EIF2S1, EIF5B, ELAVL1, ELK3, EMP1, ENG, EP300, EPCAM, EPHB2, ERCC1, ERCC2, EREG, ESR1, ETS1, ETS2, EXO1, F3, FAF2, FANCA, FANCC, FANCD2, FANCG, FAS, FBLN5, FBXO6, FEN1, FGF7, FLNA, FLNB, FN1, FOS, FOXI1, FSTL3, FUBP1, FURIN, GAA, GADD45A, GADD45B, GADD45G, GALNT5, GDF15, GDF5, GLB1, GNAI2, GNAS, GPRC5A, GRB2, GSC, GSK3B, GSN, GTF2I, H2AX, HBEGF, HERPUD1, HES1, HEY1, HMOX1, HNRNPAB, HNRNPC, HRAS, HSF1, HSF2, HSF4, HSP90AA1, HSP90AB1, HSP90B1, HSPA14, HSPA1A, HSPA1B, HSPA1L, HSPA2, HSPA4, HSPA4L, HSPA5, HSPA8, HSPA9, HSPB1, HSPB2, HSPB3, HSPB6, HSPB7, HSPB8, HSPBAP1, HSPD1, HSPE1, HSPH1, HTT, HUS1, ICAM1, ID1, ID2, ID3, IER3, IFNG, IFRD1, IGF1, IGF1R, IGFBP3, IGFBP5, IGFBP7, IL11, IL15, IL18, IL1A, IL1B, IL6, IL7, ILK, ING1, INHA, INHBA, IRF3, IRF5, IRF7, ITGA3, ITGAV, ITGB1, ITGB6, JKAMP, JPH3, JUN, JUNB, JUP, KCNIP1, KLF10, KLF2, KRAS, KRT18, KRT19, KRT7, KRT8, LAMB3, LAMC2, LEFTY1, LGALS3, LIG1, LITAF, LSM2, LSM6, LSR, LTBP1, LTBP2, LTBP4, MAG, MANF, MAP1LC3A, MAP2K1, MAP2K3, MAP2K6, MAP3K7, MAPK14, MAPK8, MBD1, MBD4, MCL1, MCPH1, MDC1, MDM2, MECOM, MFN2, MGMT, MIF, MLH1, MLH3, MMP1, MMP10, MMP11, MMP13, MMP14, MMP16, MMP2, MMP25, MORC3, MPG, MRE11, MSH2, MSH3, MSN, MYC, MYH9, MYL12A, MYL6, NBN, NFIB, NFKB1, NFKBIA, NME1, NODAL, NOG, NOL3, NOP58, NOTCH1, NOX4, NTHL1, NUPR1, OGG1, OPTN, PA2G4, PARP1, PARP2, PCBP1, PCNA, PDGFA, PDGFB, PDIA2, PDIA3, PDIA4, PDLIM7, PFDN1, PFDN2, PGRMC1, PIGF, PIK3C3, PIK3CA, PLAT, PLAU, PLS3, PLSCR1, PMEPA1, PMS2, POLE, POLH, POLI, PPARA, PPM1D, PPP1R15A, PPP2R2A, PRKCD, PRKDC, PSMA1, PSMA4, PSMA5, PSMA7, PSMB1, PSMB2, PSMB3, PSMB4, PSMB5, PSMB6, PSMC1, PSMC3, PSMD1, PSMD11, PSMD12, PSMD14, PSMD7, PTEN, PTGS2, PTHLH, PTK2, PTK2B, PTTG1, PVR, RAB18, RAB25, RAB6A, RAC1, RAD1, RAD17, RAD18, RAD21, RAD50, RAD51, RAD51B, RAD51C, RAD52, RAD9A, RALB, RAP1A, RARA, RASSF1, RB1, RBL1, RBL2, RBM3, RBPMS, REV1, RHOA, RHOB, RHOC, RNF8, RNH1, RPA1, RPS6KB1, RRAD, RSU1, RUNX1, S100A10, S100A6, S100A8, SAMHD1, SDC1, SERP1, SERP2, SERPINA10, SERPINB2, SERPIND1, SERPINE1, SERPINH1, SHH, SHISA5, SIL1, SIRT1, SKI, SLC25A4, SMAD1, SMAD2, SMAD3, SMAD4, SMAD5, SMAD6, SMAD7, SMC1A, SMC3, SMURF1, SNAI1, SNCA, SOD1, SOD2, SOX4, SP1, SPARC, SPATA2, SPHK1, SQSTM1, SREBF2, SRI, SRSF2, SRSF3, SRSF6, ST3GAL4, STAT1, SUMO1, SYCP2, TAX1BP3, TBX2, TBX3, TCP1, TERF1, TERF2, TERT, TGFB1, TGFB1I1, TGFB2, TGFB3, TGFBI, TGFBR1, TGFBR2, TGFBR3, TGFBRAP1, TGIF1, TGM2, THBS1, THPO, TIMP1, TIMP2, TIMP3, TMED2, TMTC4, TNF, TNFRSF10B, TNFRSF11B, TNFRSF12A, TNFRSF1A, TNFSF10, TOPBP1, TOR1A, TPM1, TPM2, TPM3, TPM4, TRAF1, TRAF2, TRAM1, TSC22D1, TUBA1A, TUBB2A, TWIST1, TXNIP, TXNL4B, TXNRD1, UBXN4, ULK1, UNG, VASP, VCL, VDAC2, VEGFA, VIM, WFS1, WRN, XIAP, XPA, XPC, XRCC1, XRCC2, XRCC3, XRCC6, YBX1, YWHAE, ZWINT, ZYX
Column: jci-133-165612-s128.xlsx-Fig_1D-IPF_Habermann
Caption: Supporting data values

Genes (25): AKAP5, ANXA1, CLDN4, CRYAB, FABP5, HOPX, IER3, IGFBP2, ITGB6, KRT18, KRT19, KRT7, KRT8, PDPN, PXDC1, RTKN2, SFN, SFTA2, SFTPA1, SFTPB, SFTPC, SFTPD, SPOCK2, TIMP2, TP53
Column: jci-133-165612-s128.xlsx-Fig_3A-Unnamed_0; jci-133-165612-s128.xlsx-SFig_4A-Unnamed_0
Caption: Supporting data values

Genes (9): ABCA3, CAV1, CLDN4, DIO3, HOPX, KRT8, LAMP3, SFTPC, TP53
Column: jci-133-165612-s128.xlsx-Fig_3B-Unnamed_0
Caption: Supporting data values

Genes (45): ACTN1, ALDH1A3, BAX, BLM, CASP3, CCL2, CCL20, CDC25A, CDKN1A, CDKN2A, CDKN2B, CXCL1, CXCL2, DDIT4, EIF2AK2, FAS, FN1, GADD45A, H2AX, HSP90AA1, HSPB1, ITGAV, ITGB6, MCPH1, MDM2, MGMT, MMP13, MMP14, PLAU, PSMA5, PSMD1, PSMD14, RAD18, SERPINE1, SMAD7, TGFB1I1, TGFB2, TGFBR1, TGIF1, TIMP2, TMTC4, TNF, TNFRSF10B, TNFRSF11B, TP53
Column: jci-133-165612-s128.xlsx-Fig_3C-external_gene_name
Caption: Supporting data values

Genes (17): ATF3, CALD1, CDH3, FHL2, IER3, ITGA2, KRT17, LAMB3, PALLD, PHLDA2, PLAU, S100A2, SFN, SOX4, TPM1, TPM4, ZFP36L1
Column: jci-133-165612-s128.xlsx-Fig_7I-Unnamed_1; jci-133-165612-s128.xlsx-SFig_7I-Day
Caption: Supporting data values

Paper: PMC10645382 (part 2 of 2)
